Paper: PMC6417164
Gene lists read by software from the paper's tables and supplementary files (Rummagene). Names were converted to human gene symbols, whatever the organism studied; row order is not kept.

Column: 12920_2019_Article_491.nxml--TF
Caption: transcription factor binding sites (TFBS), some of which overlapping the risk SNPs considered (Table **5**)  15 GWAS SNPs overlap with ENCODE ChIP-Seq TFBS profiles (161 TFs; http://hgdownload.soe.ucsc.edu/goldenPath/hg19/encodeDCC/wgEncodeRegTfbsClustered/)EP300FOSL2NFICSP1JUNDTEAD4FOXA2MYBL2FOSSTAT3USF1SPI1MAFKFOXA1GATA3MAFF
Genes (15): STAT3 FOXA1 MAFK SPI1 MYBL2 SP1 NFIC GATA3 TEAD4 FOXA2 EP300 FOS JUND USF1 FOSL2
